Paper: PMC6933209
Gene lists read by software from the paper's tables and supplementary files (Rummagene). Names were converted to human gene symbols, whatever the organism studied; row order is not kept.

Column: main.nxml--Gene_symbol
Caption: of genes in PIGS; Wi denotes the weight of gene i (as shown in **Table 1**)  The 28 genes of PIGSANXA1ANXA2CD63CHI3L1DTX3LFNDC3BHRH1ITGA7MRC2PPICATP6V1G2ATRNL1C20orf194CAMTA1CAND1CCDC90ACLASP2CPEB3ERBB4GTF2H5NTN4PLEKHM3POU6F1PTPN4RALGPS1SGIP1TMEM57ZNF33A
Genes (28): ANXA1 ANXA2 ATP6V1G2 ATRNL1 CAMTA1 CAND1 CD63 CHI3L1 CLASP2 CPEB3 DNAAF9 DTX3L ERBB4 FNDC3B GTF2H5 HRH1 ITGA7 MACO1 MCUR1 MRC2 NTN4 PLEKHM3 POU6F1 PPIC PTPN4 RALGPS1 SGIP1 ZNF33A
